Paper: PMC3502395
Source: Rummagene, which extracts columns of genes from supplementary tables. Genes are given as human symbols even where the study used another organism, and not in the table's order.

Column: 1746-1596-7-128.nxml--Marker
Caption: The immunohistochemical profile of the case is summarized in Table **1**  Immunohistochemical staining of Langerhans cell sarcomaCD1aLangerinS100CD4CD3p53CD30BCL2Ki-67CD5CD8CD10CD20CD23CD56BCL6MUM-1Cyclin D1CD68CD163ALK
Genes (13): FCER2, CD68, TNFRSF8, NCAM1, ALK, BCL2, CD4, CD5, CD8A, PWWP3A, BCL6, MME, CD163
